Gene lists read by software from the paper's tables and supplementary files (Rummagene). Names were converted to human gene symbols, whatever the organism studied; row order is not kept.

Genes (357): GOLM2 TMEM171 ZFHX4 ZNF423 PDPR LMO3 MYO1B PAX7 SCYL2 NOS1 ZNF814 HGS ARX PUS7L RET NPIPB3 PCDHB5 CEBPZ ARL17A ZNF417 CARD11 KIF20B WNK1 RAMP2 TSSK3 SGTB LRRC40 NAPA CFAP68 ZNF772 ZDHHC15 SMDT1 HNRNPU RCN3 MICB RGS17 CHORDC1 SLC38A4 PLTP KIF21A BEX1 ADAMTSL3 ZNF543 PNRC1 GXYLT2 RHOBTB3 PROKR1 GDF10 RELL1 FNBP1 EMP3 SP2 CHRM2 RPA1 KAT6B MCEMP1 UBALD1 RGS4 RNFT1 TAS2R30 HOMER2 DLGAP5 ENPP1 PAN2 CRMP1 SNTB1 HTATIP2 PRAF2 G2E3 HSPA4L BLMH TEX15 NIBAN1 HOXC6 PBK PDS5B EPHA4 SPA17 RUNX1T1 ASPM DNAAF2 SCNN1G KNSTRN PSMA3 IBTK DBF4 TAS2R50 PROCR TAF5 KIT BGN CENPE UAP1 EGR1 ATP8B1 DHX32 ASAP1 ZNF33B PRIM1 SAP30 MYBL1 PCBD2 ZNF75A WBP4 PHAX EFNB1 TBK1 GPSM2 ECI2 HIPK2 CRABP1 KIAA1217 MYPN PAG1 VGLL3 AFF1 ARG2 JPH1 TMEM255A BMERB1 CHRDL1 IVNS1ABP NRG1 CTR9 ADD2 PSME4 SEMA3A PADI2 SVIP UBL3 FZD4 USPL1 LANCL2 HEATR5A ITGA5 NIPSNAP1 PRKAB2 CD109 PRPH PIK3C2A SMC1B NUFIP1 XRCC1 ARHGAP31 LGALS1 CPS1 SLC15A2 COL5A2 HIP1 CDS1 LINGO2 SNX7 EPM2AIP1 USP28 CDKL2 BLVRB FAM43A MAPK6 APOD SEZ6L2 CLIP3 IL13RA1 PDGFRB CHAC2 SCG2 GTF3A ZNF749 CREBBP NEO1 BCL2 WWP1 STIP1 CER1 MCL1 FCHSD2 PRKAR2A CYP20A1 FRG2B TAS2R14 TRMT1L SLC7A2 COX8A POPDC3 SART3 WIPI1 ACTN2 MNS1 SHISA6 AKAP11 HOXD11 TAS2R43 NPW CALR KPNA3 DYRK1B RFLNB SLC9A7 PCDHGA9 LPAR3 CYFIP2 PAPPA QPCT POLR1F SPR CEP290 DCAF16 ZNF134 TNFAIP6 NR0B1 ZNF529 PLS1 SRGAP1 TP63 ATXN2L PGM2L1 OLFM1 LRRCC1 ARID5B PCDH7 CYP26B1 ZNF460 HSD17B2 LGR4 KRCC1 ATP23 SERTM1 TRIP11 APOBEC3D DARS2 JUN ZFPM2 POP1 CA14 ACBD3 TASOR ANKMY2 SEMA3C RNF148 MCHR1 CCNA1 VPS54 HMMR LDOC1 EPHA3 HGSNAT DICER1 PCDHGB2 INO80D BOK LGALS3BP KANSL1 FREM1 KDM1B URM1 SESN3 DOK5 DKK2 ARRB1 STRADA KIF14 HEXIM1 EDNRA HES1 PYGL RB1CC1 XKR4 MSC LSAMP ZNF776 SLC7A8 RABEP1 KTN1 SAMHD1 PAX3 TRPS1 CMAS LCP1 NCDN LNX2 EEIG2 MRPS31 KLHL5 FAM8A1 ZNF738 FERMT2 SRR FOS SV2B SLFN12 ZIC2 HIVEP2 GNA11 PCSK2 UBA6 VLDLR NDST4 TAS2R19 DCC SLC6A9 ACOT13 FAP GLB1L2 PHKA1 KRTAP12-1 BDH1 FN1 PLA2G4A ZBED3 GLI3 PLEKHA5 TP53INP1 SLC44A2 AJUBA EIF2B2 IPO8 EIF5 SLC7A11 ZMIZ1 ZNF551 CD68 RIDA ZNF17 RAB31 FMNL1 PSAT1 FKBP8 USP15 IPO7 SUGT1 ZBTB41 BHLHE41 GPR135 PGAP1 CHAC1 NEK3 WDHD1 RAB29 ALPL HSPA1A SELENBP1 CEP55 ZDHHC2 CHD7 SCGB3A2 CTNNAL1 RBMS3 ALDH1A1 FXYD5 USO1 THOC6 AGPS COG6 BRCA2 SHLD2 TRPC4 SULF1 SOAT1
Column: 41419_2019_1675_MOESM3_ESM.xlsx-Suppl_Table_2-Unnamed_1
Caption: pathway (Fig. 4b, Supplementary Table 1), with significant downregulation of FOS/JUN genes (Supplementary Table **2**)  Supplementary Table 2

Paper: PMC6572819
